Source: Rummagene, which extracts columns of genes from supplementary tables. Genes are given as human symbols even where the study used another organism, and not in the table's order.

Genes (2437): A1CF, A2M, AAAS, ABCA4, ABCB1, ABCC11, ABCC2, ABCC3, ABCC4, ABCC5, ABCC6, ABCC8, ABCF1, ABCG2, ABHD6, ABO, ACACA, ACAD8, ACAN, ACE, ACKR3, ACOT7, ACOXL, ACP1, ACP5, ACR, ACSBG1, ACTA2, ACTB, ACTBL2, ACTG1, ACTG2, ACTN1, ADA, ADA2, ADAD1, ADAM10, ADAM11, ADAM15, ADAM17, ADAM8, ADAMTS12, ADAMTS3, ADAMTS4, ADAMTS5, ADAMTS7, ADAMTS9, ADAR, ADCYAP1R1, ADGRE2, ADGRE5, ADGRG1, ADI1, ADIPOQ, ADIPOR1, ADIPOR2, ADM, ADORA2A, ADORA3, ADRA1A, ADRA2B, ADRB2, ADRB3, ADRM1, AFF1, AFF3, AFP, AGBL2, AGBL3, AGER, AGPAT1, AGT, AGTR1, AGTR2, AGXT2, AHI1, AHNAK, AHR, AHSA1, AHSG, AICDA, AIF1, AIFM2, AIM2, AIMP1, AIMP2, AIRE, AKAP12, AKIRIN2, AKR1D1, AKT1, AKT2, ALB, ALCAM, ALDH1A1, ALDH1A2, ALDH1A3, ALDH2, ALOX12, ALOX15, ALOX5, ALOX5AP, ALPK1, ALPP, AMACR, AMD1, AMH, AMOT, AMPD1, ANG, ANGPT1, ANGPT2, ANGPTL4, ANKH, ANKRD55, ANO8, ANP32B, ANPEP, ANXA1, ANXA2, ANXA3, ANXA4, ANXA5, ANXA6, AOC1, APAF1, APC, APCS, APLN, APOA1, APOA2, APOB, APOBEC3C, APOE, APOL6, APOM, APP, APRT, AQP1, AQP9, AR, ARC, ARCN1, AREG, ARG1, ARG2, ARHGAP24, ARHGEF2, ARHGEF5, ARHGEF7, ARID5B, ARL15, ARMH1, ARPC1A, ARRB1, ARRB2, ASAH1, ASB15, ASCC1, ASF1A, ASIC1, ASIC3, ASIP, ASPA, ASPM, ASPN, ASPSCR1, ASRGL1, ATAT1, ATF2, ATF3, ATF6B, ATF7IP, ATG16L1, ATG5, ATIC, ATM, ATN1, ATOH1, ATP1A1, ATP6V1G1, ATP6V1G2, ATP6V1H, ATR, ATRNL1, AURKA, AZGP1, B3GAT1, B3GNT2, B3GNT9, B4GALT1, B4GALT7, BACH2, BAG6, BAIAP2L1, BAK1, BANK1, BANP, BATF, BAX, BBC3, BCHE, BCL2, BCL2A1, BCL2L1, BCL2L11, BCL2L12, BCL2L15, BCL3, BCL6, BCR, BCS1L, BDKRB2, BDNF, BECN1, BEST1, BGLAP, BGN, BHLHE41, BIRC2, BIRC3, BIRC5, BLK, BLTP1, BLTP3A, BMAL1, BMAL2, BMP10, BMP2, BMP4, BMP5, BMP6, BMS1, BMX, BPI, BRAF, BRD1, BRD2, BRD3, BRD4, BRS3, BSG, BTG3, BTK, BTLA, BTN1A1, BTNL2, C1QTNF3, C1QTNF6, C2, C3, C3AR1, C4A, C4B, C4B_2, C5, C5AR1, C6orf47, C9orf72, CA1, CA2, CA3, CABIN1, CACNA1S, CALCRL, CALD1, CALHM6, CALM1, CALM2, CALM3, CALR, CAMKMT, CAMP, CAPG, CAPRIN1, CARD8, CARD9, CASC3, CASP1, CASP10, CASP12, CASP3, CASP5, CASP7, CASP8, CASR, CAST, CASTOR1, CAT, CAV1, CAV2, CAVIN2, CBLIF, CBLL2, CCDC134, CCDC88C, CCHCR1, CCK, CCL1, CCL11, CCL13, CCL14, CCL17, CCL18, CCL19, CCL2, CCL20, CCL21, CCL22, CCL23, CCL24, CCL25, CCL26, CCL27, CCL28, CCL3, CCL3L1, CCL4, CCL4L1, CCL4L2, CCL5, CCL7, CCL8, CCN1, CCN2, CCN4, CCN5, CCN6, CCNB1, CCND1, CCNG2, CCR1, CCR10, CCR2, CCR3, CCR4, CCR5, CCR6, CCR7, CCR9, CCRL2, CCT3, CD109, CD14, CD160, CD163, CD19, CD1C, CD1D, CD2, CD209, CD22, CD226, CD244, CD247, CD248, CD27, CD274, CD276, CD28, CD2AP, CD34, CD36, CD38, CD3E, CD4, CD40, CD40LG, CD44, CD46, CD47, CD48, CD5, CD55, CD58, CD59, CD6, CD63, CD68, CD69, CD70, CD74, CD79A, CD80, CD82, CD83, CD84, CD86, CD8A, CD9, CD93, CDA, CDAN1, CDC42, CDC42EP1, CDC42EP3, CDCA5, CDCP1, CDH11, CDK1, CDK2, CDK2AP2, CDK4, CDK5R1, CDK5RAP2, CDK6, CDK7, CDKAL1, CDKN1A, CDKN1B, CDKN2A, CDKN2C, CDKN2D, CDKN3, CDSN, CEACAM8, CEBPB, CEBPD, CELF2, CEMIP, CENPE, CEP70, CEP89, CFAP20DC, CFB, CFDP1, CFH, CFLAR, CFTR, CHAT, CHD7, CHEK2, CHGA, CHI3L1, CHID1, CHN2, CHP1, CHRM3, CHRNA7, CHST3, CHST4, CHUK, CIAO1, CIAO3, CIB1, CIC, CIITA, CILP, CIP2A, CIRBP, CISH, CIZ1, CLDN1, CLDN7, CLEC10A, CLEC12A, CLEC16A, CLEC1B, CLEC4A, CLEC4E, CLEC5A, CLEC6A, CLEC7A, CLIC1, CLN8, CLOCK, CLSTN2, CLTA, CLU, CLYBL, CMKLR1, CNN2, CNR1, CNR2, CNTFR, CNTN2, CNTRL, COG2, COG6, COL11A2, COL12A1, COL18A1, COL1A1, COL1A2, COL2A1, COL4A1, COL4A5, COL6A1, COL9A2, COLQ, COMMD1, COMP, COTL1, COX5A, COX8A, COXFA4L2, CP, CPA1, CPA4, CPAP, CPB1, CPB2, CPOX, CPQ, CR1, CR2, CRABP1, CRABP2, CREB1, CREB3, CREBBP, CREBRF, CREG1, CRH, CRHR1, CRHR2, CRIP3, CRIPTO, CRIPTO3, CRISP2, CRISP3, CRK, CRKL, CRP, CRYGD, CSE1L, CSF1, CSF1R, CSF2, CSF2RA, CSF3, CSF3R, CSK, CSMD3, CSNK1E, CSNK2B, CSRP3, CST3, CSTF3, CTH, CTHRC1, CTIF, CTLA4, CTNNB1, CTRB1, CTSB, CTSC, CTSD, CTSK, CTSL, CTSS, CUL1, CUL5, CUX1, CX3CL1, CX3CR1, CXCL1, CXCL10, CXCL11, CXCL12, CXCL13, CXCL16, CXCL2, CXCL3, CXCL5, CXCL6, CXCL8, CXCL9, CXCR1, CXCR2, CXCR3, CXCR4, CXCR5, CXCR6, CYB5A, CYBA, CYBB, CYCS, CYLD, CYP17A1, CYP19A1, CYP1A1, CYP1A2, CYP21A2, CYP26A1, CYP26B1, CYP2B6, CYP2C19, CYP2D6, CYP2E1, CYP2R1, CYP3A4, CYP3A5, CYP4V2, CYP7B1, CYRIB, CYSLTR1, DAXX, DBP, DBR1, DCC, DCDC2C, DCK, DCLK3, DCLRE1C, DCTN4, DCTN6, DDA1, DDAH1, DDAH2, DDIT4, DDR1, DDR2, DDX39A, DDX39B, DDX6, DECR1, DEDD, DEF6, DEFA1, DEFA3, DEK, DENND1A, DGKQ, DHCR7, DHFR, DHODH, DHX16, DHX32, DHX40, DICER1, DKK1, DKK2, DKK3, DLEU7, DLG2, DLL1, DMD, DNAH8, DNAJA2, DNAJB1, DNAJB4, DNAJB6, DNAJC14, DNASE1, DNASE1L3, DNASE2, DNER, DNM1L, DNMT1, DNMT3B, DNTT, DOCK2, DOT1L, DPEP1, DPP4, DR1, DRD2, DSPP, DST, DUSP1, DUSP2, DUSP22, DUSP8, DVL2, DYRK1A, E2F2, EBAG9, EBF3, EBI3, EBNA1BP2, EBP, EDN1, EDNRA, EDNRB, EFEMP1, EFEMP2, EFHC2, EFNB1, EFNB2, EGF, EGFL8, EGFR, EGLN1, EGR1, EGR2, EHMT1, EHMT2, EIF2AK2, EIF4E, EIF4EBP1, EIF4G1, ELANE, ELAVL1, ELAVL2, ELF3, ELK3, ELMO1, ELN, EMCN, EMD, ENG, ENGASE, ENHO, ENO1, ENOX1, ENPP1, ENPP2, ENTPD1, EOMES, EPAS1, EPB41L5, EPHA1, EPHA3, EPHB1, EPHB2, EPO, ERAP2, ERBB2, ERBB3, ERCC2, EREG, ERG, ERICH1, ERV3-1, ESR1, ESR2, ESRRB, ETFA, ETS1, ETS2, EXOC4, EXOSC1, EXT1, EZH2, F10, F2, F2R, F2RL1, F3, F9, FABP5, FADD, FADS1, FADS2, FAM107A, FAM167A, FAM53B, FAP, FAS, FASLG, FAT1, FBL, FBXO2, FBXW8, FCER2, FCGR1A, FCGR2A, FCGR2B, FCGR2C, FCGR3A, FCGR3B, FCGRT, FCN1, FCN2, FCRL3, FCRL4, FCRLA, FGB, FGD1, FGF1, FGF13, FGF2, FGF21, FGF23, FGF4, FGF7, FGF9, FGFR1, FGFR3, FHL1, FHL2, FHL5, FIP1L1, FKBP5, FLACC1, FLG, FLNA, FLNB, FLT1, FLT3, FLT3LG, FLT4, FLVCR2, FN1, FOLR1, FOLR2, FOS, FOSB, FOSL1, FOXC1, FOXJ1, FOXJ3, FOXO1, FOXO3, FOXO4, FOXP3, FPGS, FPR1, FPR2, FRZB, FSCN1, FST, FSTL1, FSTL3, FTL, FTO, FURIN, FUT4, G0S2, G3BP1, GAB2, GABBR1, GABBR2, GABPA, GADD45A, GADD45B, GADD45GIP1, GALNT18, GAPDH, GARS1, GART, GAS6, GATA1, GATA2, GATA3, GATA4, GC, GCFC2, GCG, GCH1, GCHFR, GCK, GCLC, GDAP1, GDE1, GDF11, GDF15, GDF2, GDF5, GDNF, GDPD5, GEM, GFRA1, GGCT, GGH, GGT6, GH1, GHRL, GHSR, GIN1, GIT2, GJA1, GLB1, GLCCI1, GLI1, GLP1R, GLS, GNA12, GNAQ, GNB3, GNE, GNL1, GNS, GORASP1, GP6, GPANK1, GPBAR1, GPC1, GPC5, GPER1, GPI, GPLD1, GPR15, GPR3, GPR39, GPR42, GPR65, GPRC5A, GPSM3, GPT, GPX1, GRAP2, GRB2, GREM1, GRHL3, GRIA1, GRIK4, GRK1, GRK2, GRK5, GRK6, GRN, GRP, GRPR, GSDMB, GSDME, GSK3B, GSN, GSTK1, GSTM1, GSTM2, GSTP1, GSTT1, GTF2H1, GTF2I, GTF2IRD1, GUSB, GYS1, GZMA, GZMB, GZMM, H2BC12L, H4C1, H4C11, H4C12, H4C13, H4C14, H4C15, H4C2, H4C3, H4C4, H4C5, H4C6, H4C8, H4C9, HAGH, HAMP, HAPLN1, HARS1, HARS2, HAS1, HAS3, HAVCR1, HAVCR2, HCLS1, HCRTR1, HDAC1, HDAC3, HDAC4, HDAC5, HDAC6, HDAC9, HDC, HDGF, HECTD4, HES1, HESX1, HEXA, HEXB, HFE, HGF, HIF1A, HIP1, HIPK2, HIVEP3, HK1, HK2, HLA-A, HLA-B, HLA-C, HLA-DMA, HLA-DMB, HLA-DOA, HLA-DOB, HLA-DPA1, HLA-DPB1, HLA-DQA1, HLA-DQA2, HLA-DQB1, HLA-DQB2, HLA-DQB3, HLA-DRA, HLA-DRB1, HLA-DRB3, HLA-DRB4, HLA-DRB5, HLA-E, HLA-G, HMGA2, HMGB1, HMGCR, HMMR, HMOX1, HNRNPA2B1, HNRNPC, HNRNPDL, HOOK1, HOXB2, HOXC6, HOXD10, HOXD11, HOXD13, HOXD4, HOXD9, HP, HPGDS, HPRT1, HPSE, HRAS, HRG, HRH4, HSD11B1, HSD11B2, HSD17B6, HSD17B8, HSP90AA1, HSP90B1, HSPA14, HSPA1A, HSPA1B, HSPA1L, HSPA4, HSPA5, HSPA8, HSPB1, HSPB2, HSPB3, HSPB8, HSPBP1, HSPD1, HTD2, HTR2A, HTRA1, HYAL2, IAPP, IBTK, ICA1, ICAM1, ICAM3, ICOS, ICOSLG, ID1, IDO1, IDO2, IER3, IFI16, IFI27, IFI35, IFI44, IFI44L, IFIH1, IFIT1, IFIT2, IFNA1, IFNA13, IFNB1, IFNG, IFNGR1, IFNGR2, IFNL1, IFNL2, IFNLR1, IGF1, IGF1R, IGF2, IGFBP1, IGFBP3, IGFBP4, IGFBP5, IGFBP6, IGFBP7, IGH, IKBKB, IKBKE, IKZF2, IKZF3, IL10, IL10RA, IL10RB, IL11, IL11RA, IL12A, IL12B, IL12RB1, IL12RB2, IL13, IL15, IL15RA, IL16, IL17A, IL17B, IL17D, IL17F, IL17RA, IL17RC, IL17RD, IL18, IL18BP, IL18R1, IL18RAP, IL19, IL1A, IL1B, IL1R1, IL1R2, IL1RAP, IL1RAPL1, IL1RN, IL2, IL20, IL20RA, IL20RB, IL21, IL21R, IL22, IL22RA1, IL23A, IL23R, IL24, IL25, IL26, IL27, IL27RA, IL2RA, IL2RB, IL2RG, IL3, IL32, IL33, IL34, IL36B, IL37, IL38, IL4, IL4I1, IL4R, IL5, IL5RA, IL6, IL6R, IL6ST, IL7, IL7R, IL9, IL9R, ILF3, IMPACT, INHBA, INPP5D, INS, INSR, INSRR, INTS4, IP6K3, IRAK1, IRAK2, IRAK3, IRAK4, IRF1, IRF3, IRF4, IRF5, IRF8, IRS1, IRX1, IRX5, ISG15, ISG20, ISL1, ISYNA1, ITCH, ITGA1, ITGA2, ITGA2B, ITGA4, ITGA5, ITGA6, ITGA9, ITGAE, ITGAL, ITGAM, ITGAV, ITGAX, ITGB1, ITGB2, ITIH1, ITIH4, ITPR2, ITPR3, ITSN1, IVNS1ABP, JAG1, JAK1, JAK2, JAK3, JAM2, JAM3, JAZF1, JTB, JUN, JUNB, JUND, KANK4, KAT2A, KAT5, KAT7, KCNA4, KCNIP3, KCNMA1, KCNQ1, KDM6A, KDM6B, KDR, KEAP1, KHDRBS1, KHSRP, KIDINS220, KIF26B, KIF5A, KIFBP, KIR2DL1, KIR2DL2, KIR2DL3, KIR2DL5A, KIR2DL5B, KIR2DS1, KIR2DS2, KIR2DS3, KIR2DS4, KIR2DS5, KIR3DL1, KIR3DL2, KIR3DS1, KIT, KITLG, KL, KLF12, KLF2, KLF4, KLF6, KLK1, KLK3, KLRB1, KLRC1, KLRC2, KLRC4-KLRK1, KLRD1, KLRK1, KMT2A, KNG1, KPNA1, KPNA2, KRIT1, KRT13, KRT16, KRT20, KRT5, KRT7, KRT8, KRTAP5-9, KYNU, LACC1, LAG3, LAIR1, LAIR2, LAMA3, LAMP3, LAMTOR2, LANCL1, LAT, LBH, LBP, LBR, LCAT, LCE3B, LCE3C, LCK, LCN2, LDLR, LECT2, LEP, LGALS1, LGALS2, LGALS3, LGALS3BP, LGALS8, LGALS9, LHX2, LIF, LIFR, LIG4, LILRA1, LILRA2, LILRA3, LILRB1, LILRB2, LILRB3, LINC02210-CRHR1, LMLN, LMNA, LNPEP, LOC102723407, LOC102724334, LOC102724971, LOC102725035, LOC105379528, LOC107987462, LONP1, LOX, LOXL2, LPA, LPAR1, LPAR2, LPAR3, LPIN2, LRAT, LRG1, LRIG1, LRIT1, LRP1, LRP2, LRP5, LRP6, LRPAP1, LRPPRC, LRRC18, LRRC31, LSP1, LST1, LTA, LTB, LTB4R, LTB4R2, LTBR, LVRN, LY6G5B, LY6G5C, LY6G6C, LY6G6D, LY6G6F, LY96, LYVE1, LYZ, MAB21L2, MACIR, MAGEE1, MAGI3, MAL, MALT1, MANF, MAP1LC3A, MAP1LC3B, MAP2K1, MAP2K4, MAP2K7, MAP3K11, MAP3K2, MAP3K3, MAP3K4, MAP3K5, MAP3K7, MAP4K3, MAPK1, MAPK10, MAPK13, MAPK14, MAPK3, MAPK8, MAPK9, MAPT, MARCHF1, MARCKS, MARCO, MARF1, MARK1, MARK2, MASP1, MASP2, MAST3, MBD2, MBD4, MBL2, MBNL1, MBP, MCAM, MCCD1, MCL1, MDC1, MDGA2, MDK, MDM2, MDM4, MECOM, MECP2, MEFV, MERTK, MET, METTL3, MFAP1, MFAP4, MGARP, MGAT5, MIA, MIA3, MIB1, MICA, MICB, MIF, MINDY4, MIP, MITF, MKI67, MMEL1, MMP1, MMP10, MMP12, MMP13, MMP14, MMP15, MMP16, MMP17, MMP19, MMP2, MMP20, MMP25, MMP3, MMP7, MMP8, MMP9, MMRN1, MNAT1, MOBP, MOG, MOK, MON2, MOS, MPG, MPIG6B, MPO, MPP1, MRC1, MRE11, MRPL17, MS4A1, MSC, MSH2, MSH3, MSH5, MSH6, MSI1, MSMB, MSRA, MST1, MSTN, MT-CO1, MT-CO2, MT-ND1, MTA1, MTDH, MTF1, MTHFR, MTMR3, MTNR1B, MTOR, MTR, MTRR, MTX1, MUC1, MUC17, MUC2, MUC22, MUC3A, MUC3B, MUC4, MUC5AC, MUC5B, MUCL3, MUL1, MUTYH, MX1, MYBBP1A, MYC, MYCN, MYD88, MYDGF, MYO18B, MYO9B, N4BP1, NAA10, NAA25, NADSYN1, NAF1, NAMPT, NAT10, NAT2, NAV2, NBN, NCAM1, NCF1, NCF2, NCF4, NCKIPSD, NCOA1, NCOA3, NCOA5, NCOR1, NCOR2, NCR3, NDST1, NDUFA13, NDUFA7, NDUFS3, NEBL, NECAB2, NEDD9, NELFCD, NELFE, NELL1, NEU1, NEU3, NFAT5, NFATC1, NFATC2, NFE2L2, NFIA, NFIL3, NFKB1, NFKBIA, NFKBIB, NFKBIE, NFKBIL1, NFYA, NGF, NHS, NKAP, NKAPL, NKX2-1, NLRC3, NLRC5, NLRP1, NLRP2, NLRP3, NLRP6, NLRX1, NME1, NMNAT3, NMT1, NNAT, NOD1, NOD2, NONO, NOS1, NOS2, NOS3, NOTCH1, NOTCH3, NOTCH4, NOX4, NPAS2, NPC2, NPPA, NPPB, NPSR1, NQO1, NR1I2, NR1I3, NR1I4, NR2C2, NR2F1, NR3C1, NR4A1, NR4A2, NR4A3, NRM, NRP1, NRSN1, NT5E, NTN1, NTRK1, NUCB2, NUMB, NUP62, NUP88, NXF1, OAZ1, OCLN, ODC1, ODF1, OGG1, OLIG3, OLR1, OPN1LW, OPRK1, OR12D3, OR2AG1, OR2H2, OR5V1, ORAI1, ORMDL3, OS9, OSCAR, OSCP1, OSM, OSMR, OXA1L, P2RX1, P2RX2, P2RX3, P2RX4, P2RX5, P2RX6, P2RX7, P2RY1, P2RY11, P2RY12, P2RY2, P4HB, PADI2, PADI3, PADI4, PADI6, PAEP, PAG1, PAK1, PAK3, PAM, PAPOLA, PARD6A, PARP1, PARP2, PARP9, PAX5, PBOV1, PBX2, PCBP1, PCBP4, PCDH15, PCLAF, PCNA, PCNP, PCSK1, PCSK6, PCSK9, PCYT1A, PDC, PDCD1, PDCD1LG2, PDCD5, PDE2A, PDE3A, PDE4A, PDE4D, PDE7A, PDGFD, PDGFRA, PDIA3, PDK1, PDLIM3, PDLIM7, PDPK1, PDPN, PDS5A, PEBP1, PECAM1, PELP1, PER2, PER3, PF4, PFKFB3, PGBD1, PGF, PGK1, PGLYRP1, PGM1, PGR, PHACTR3, PHEX, PHF19, PHLDB1, PHRF1, PHTF1, PI3, PIEZO1, PIGR, PIK3CA, PIK3CB, PIK3CD, PIK3CG, PIK3R2, PIK3R3, PIM1, PIM2, PIN1, PIR, PITX2, PIWIL1, PIWIL2, PIWIL4, PKD1, PKD2L1, PKN1, PLA2G10, PLA2G1B, PLA2G2A, PLA2G4A, PLAAT4, PLAT, PLAU, PLAUR, PLB1, PLCG2, PLCL1, PLCL2, PLD1, PLD3, PLD4, PLEK, PLEKHO1, PLG, PLK1, PLK3, PLTP, PML, PNPLA2, POLD1, POLDIP2, POLG2, POMC, PON1, PON2, POSTN, POT1, POTEF, POTEM, POU2AF1, POU2F1, POU2F2, POU3F1, POU5F1, PPAN, PPAN-P2RY11, PPARA, PPARG, PPARGC1B, PPBP, PPCDC, PPIA, PPIG, PPIL4, PPM1A, PPM1D, PPP1R10, PPP1R11, PPP1R12C, PPP1R15A, PPP1R1A, PPP1R2C, PPT2, PRAM1, PRAP1, PRCP, PRDM1, PRDM10, PRDM16, PRDM8, PRDX2, PRDX5, PRDX6, PRELP, PRF1, PRG4, PRKCA, PRKCB, PRKCH, PRKCQ, PRKCZ, PRKN, PRL, PRMT1, PRMT5, PROC, PROM1, PROP1, PRORP, PRR12, PRRC2A, PRRT1, PRRT2, PRSS2, PRSS55, PRTN3, PSEN1, PSG5, PSIP1, PSMA4, PSMB5, PSMB6, PSMB8, PSMB9, PSMD12, PSMD7, PSMD9, PSMG1, PSORS1C1, PSTPIP1, PTBP1, PTCH1, PTEN, PTGER2, PTGER4, PTGES, PTGS1, PTGS2, PTH, PTHLH, PTK2, PTK2B, PTMA, PTN, PTPN11, PTPN14, PTPN2, PTPN22, PTPRC, PTPRJ, PTPRK, PTPRU, PTX3, PUF60, PXK, PYCARD, PYDC1, QPCT, QPCTL, QTGAL, RAB14, RAB40B, RAB8A, RABEP1, RABEPK, RABGEF1, RAC1, RAC2, RAD51B, RAF1, RAG1, RAG2, RAMP2, RAP1A, RAP2A, RAPH1, RARA, RARB, RARG, RARRES2, RASGRP1, RASGRP2, RASL12, RAVER1, RB1, RBFOX1, RBM45, RBP2, RBP4, RBPJ, RCAN1, RCAN3, RCHY1, RDX, RECK, REG1A, REL, RELA, REM1, REN, RET, RETN, REV3L, REXO1, RFC1, RGCC, RGMB, RGS1, RGS12, RHBDF2, RHCE, RHO, RIMS2, RIPK1, RIPOR2, RIT2, RMC1, RMDN1, RMDN2, RMDN3, RNASE1, RNASE2, RNASE3, RNASEH2B, RNF19A, RNF2, RNF5, RO60, ROBO1, ROBO3, ROPN1L, RORA, RORC, ROS1, RPL17, RPL17-C18orf32, RPL37A, RPP14, RPP21, RPS18, RPS19, RPS4X, RPS6KA3, RPS6KA4, RPS6KA5, RPSA, RRAS, RRM2, RSBN1, RSPO2, RTKN2, RTL1, RUNX1, RUNX2, RXRA, RYR1, S100A1, S100A10, S100A11, S100A12, S100A4, S100A8, S100A9, S100B, S1PR1, S1PR2, S1PR3, SAA1, SAA2, SAA4, SAAL1, SACM1L, SAMD9, SAPCD1, SAR1A, SARDH, SAT1, SATB2, SCD, SCD5, SCG2, SCLY, SCO2, SDC1, SDC2, SDC3, SDC4, SDF2L1, SEC14L2, SELE, SELENOS, SELL, SELP, SEMA3A, SEMA3C, SEMA4A, SEMA4D, SEMA6A, SEMA6B, SEMA7A, SENP1, SERPINA1, SERPINA3, SERPINB2, SERPINC1, SERPINE1, SERPINF1, SERPINF2, SERPINH1, SESN2, SETD2, SETMAR, SF3B6, SFRP1, SFRP2, SFRP4, SFRP5, SFTA2, SFTPA2, SFTPD, SGCA, SGCG, SGCZ, SGSM3, SH2B3, SH2D1A, SH3BP2, SH3BP4, SH3PXD2A, SHBG, SHCBP1, SHH, SIAE, SIGIRR, SIGLEC1, SIGLEC7, SIGLEC9, SIK1, SIRPA, SIRT1, SIRT6, SKIC2, SLAMF1, SLC11A1, SLC12A9, SLC14A2, SLC16A3, SLC16A4, SLC17A2, SLC17A4, SLC17A5, SLC19A1, SLC22A1, SLC22A2, SLC22A4, SLC22A5, SLC25A12, SLC28A2, SLC2A1, SLC2A3, SLC38A1, SLC3A2, SLC40A1, SLC44A4, SLC46A1, SLC52A1, SLC52A2, SLC5A5, SLC5A7, SLC60A2, SLC6A11, SLC6A2, SLC7A4, SLC7A5, SLC7A9, SLC8A3, SLCO1C1, SLCO6A1, SLIT3, SLPI, SLURP1, SMAD1, SMAD3, SMAD7, SMG1, SMG7, SMIM40, SMO, SMOX, SMPD1, SMR3A, SMS, SMTNL2, SMUG1, SNAI1, SNAI2, SNAPIN, SNCA, SNW1, SOAT1, SOCS1, SOCS2, SOCS3, SOD1, SOD2, SOD3, SOST, SOX4, SOX5, SP1, SPA17, SPAG11A, SPAG11B, SPAG16, SPARC, SPATA2, SPESP1, SPHK1, SPHK2, SPP1, SPR, SPRED2, SPRY1, SPRY2, SPSB1, SPZ1, SQSTM1, SRC, SRF, SRGAP1, SRL, SRP54, SRSF11, SRY, SSB, SSRP1, SST, SSTR4, ST6GAL1, ST6GALNAC5, STAG1, STAT1, STAT3, STAT4, STAT5A, STAT5B, STAT6, STATH, STC2, STEAP4, STIM1, STRA6, STS, STXBP6, SUB1, SULT2A1, SUMO1, SUMO2, SUMO3, SUMO4, SUOX, SUPT20H, SYBU, SYNGAP1, SYNGR1, SYNM, SYT1, SYVN1, TAB2, TAC1, TAC4, TACR1, TACR2, TACR3, TADA1, TAGAP, TAGLN, TAL1, TAP1, TAP2, TAPBP, TARP, TAT, TAX1BP3, TBC1D9, TBCA, TBPL1, TBX1, TBX21, TBX3, TBX5, TBXAS1, TCEA1, TCF19, TCF3, TCF7L2, TCN2, TCP11L1, TEC, TEF, TEK, TEP1, TERF2, TERF2IP, TERT, TESPA1, TET1, TF, TFDP1, TFEB, TFF1, TFF2, TFF3, TFPI2, TG, TGFA, TGFB1, TGFB2, TGFB3, TGFBI, TGFBR1, TGIF1, TGM2, THBD, THBS1, THEMIS, THNSL2, THOP1, THY1, TIA1, TICAM2, TIE1, TIGIT, TIMD4, TIMELESS, TIMP1, TIMP2, TIMP3, TINAGL1, TIPE2, TIRAP, TLE3, TLR1, TLR10, TLR2, TLR3, TLR4, TLR5, TLR7, TLR8, TLR9, TM7SF2, TMED2, TMED7, TMED7-TICAM2, TMEM147, TMEM158, TMEM179, TMEM187, TMEM235, TMEM60, TMPO, TMPRSS13, TNC, TNF, TNFAIP2, TNFAIP3, TNFRSF10A, TNFRSF10B, TNFRSF11A, TNFRSF11B, TNFRSF12A, TNFRSF13C, TNFRSF14, TNFRSF17, TNFRSF18, TNFRSF1A, TNFRSF1B, TNFRSF25, TNFRSF4, TNFRSF6B, TNFRSF8, TNFRSF9, TNFSF10, TNFSF11, TNFSF12, TNFSF12-TNFSF13, TNFSF13, TNFSF13B, TNFSF14, TNFSF15, TNFSF4, TNFSF9, TNIP1, TNIP3, TNNC1, TNNI3, TNPO3, TNXB, TP53, TP63, TP73, TPD52, TPH2, TPI1, TPMT, TPO, TPP1, TPPP, TPSAB1, TPT1, TRA, TRAF1, TRAF3, TRAF3IP2, TRAF5, TRAF6, TRAP, TRB, TRD, TREH, TREM1, TREM2, TREX1, TRG, TRIM10, TRIM15, TRIM21, TRIM26, TRIM3, TRIM31, TRIM39, TRIM39-RPP21, TRIM40, TRPC1, TRPC5, TRPM2, TRPM3, TRPS1, TRPV1, TRPV2, TRPV4, TSBP1, TSC22D3, TSLP, TSPAN5, TSPO, TTC38, TTN, TTR, TXN, TXNDC5, TXNIP, TXNRD1, TYK2, TYMP, TYMS, TYRO3, TYROBP, TYRP1, UBASH3A, UBASH3B, UBE2L3, UBE2N, UBL5, UBTF, UCN, UCN2, UCN3, UCP2, UGCG, UGT1A1, UGT1A10, UGT1A4, UGT1A6, UGT1A7, UGT1A8, UHRF1, UNC5B, UNC5C, UNG, UPK3B, UQCC2, UQCRFS1, URI1, USO1, UTRN, UTS2R, VARS1, VARS2, VAV1, VCAM1, VDAC1, VDR, VEGFA, VEGFC, VEGFD, VIL1, VIM, VIP, VIPR1, VPREB1, VPS37C, VPS51, VPS52, VSIG4, VSTM1, VTCN1, VTN, VWA7, VWF, WARS1, WARS2, WDFY4, WDR11, WDR26, WDR27, WHR1, WIF1, WNK1, WNT1, WNT10B, WNT16, WNT3, WNT5A, XBP1, XCL1, XIAP, XPR1, XRCC1, XRCC4, YAP1, YME1L1, YWHAZ, YY1, ZAP70, ZBTB16, ZBTB38, ZBTB7A, ZC3H12A, ZC3HC1, ZCCHC2, ZDHHC2, ZFP36, ZFP42, ZFYVE9, ZGLP1, ZKSCAN4, ZNF175, ZNF292, ZNF302, ZNF334, ZNF391, ZNF423, ZNF469, ZNF595, ZNF644, ZNF679, ZNRD2, ZPBP2, ZSCAN26
Column: Table3.XLSX-Sheet1-Total_genes
Caption: Click here for additional data file

Paper: PMC10009275 (part 2 of 2)
